Paper: PMC13769538
Source: Rummagene, which extracts columns of genes from supplementary tables. Genes are given as human symbols even where the study used another organism, and not in the table's order.

Column: mmc1.docx-1-Complete_list_of_targets
Genes (52): ADORA1 ADORA2A ADORA2B AKR1B1 AKR1B10 ALOX15 ALOX5 APP CA1 CA12 CA13 CA14 CA2 CA3 CA4 CA5A CA5B CA6 CA7 CA9 CCND1 CDK4 CHUK CYP1A1 CYP1A2 CYP1B1 EGFR ESR2 F3 FYN HSD11B1 IKBKB LCK MAOB MET MMP1 MMP2 MMP9 NFE2L2 NOS2 NQO2 PRKCE PTGS1 PTGS2 PTPN1 RELA SLC16A1 STAT3 TLR4 TLR9 TTR TUBB1

Column: mmc1.docx-1-Complete_list_of_targets_1
Genes (51): ABCB1 ABCG2 ACE ACLY AHR AKR1C4 ALPL AMPD3 BACE1 CPA1 CTNNB1 CYP2C19 CYP2C9 CYP3A4 DYRK1A DYRK1B DYRK2 ECE1 EDNRA EGLN1 ELANE EP300 ESR1 F2 FBP1 FOLH1 FTO GLO1 GRK6 HSD17B1 HSD17B2 IKBKG KDM4A KDM4C KDM4E KMO MAOA MAPK1 MAPK8 MAPT MIF MME MPI NGFR P2RX3 PARP1 REN SLC13A5 SLC6A2 TOP2A TUBB3

Column: mmc1.docx-1-Network_analysis_data
Genes (51): ABCG2 ACLY ADORA1 ADORA2A ADORA2B AHR AMPD3 BACE1 CA13 CA14 CA5A CA5B CA7 CA9 CCND1 CTNNB1 CYP1B1 CYP2C19 DYRK1A DYRK1B DYRK2 ECE1 EDNRA EGLN1 EP300 ESR2 FOLH1 FTO GLO1 GRK6 HSD11B1 HSD17B2 IKBKG KDM4C MAOB MAPK1 MAPK8 MPI NFE2L2 NOS2 P2RX3 PRKCE PTGS2 RELA SLC13A5 SLC16A1 SLC6A2 STAT3 TLR9 TUBB1 TUBB3

Column: mmc1.docx-1-Network_analysis_data_1
Genes (50): ABCB1 ACE AKR1B1 AKR1B10 AKR1C4 ALOX15 ALOX5 ALPL APP CA1 CA12 CA2 CA3 CA4 CA6 CDK4 CHUK CYP1A1 CYP1A2 CYP2C9 CYP3A4 EGFR ELANE ESR1 F2 F3 FBP1 FYN HSD17B1 IKBKB KDM4A KMO LCK MAOA MAPT MET MIF MME MMP1 MMP2 MMP9 NGFR NQO2 PARP1 PTGS1 PTPN1 REN TLR4 TOP2A TTR
